Paper: PMC5651299
Source: Rummagene, which extracts columns of genes from supplementary tables. Genes are given as human symbols even where the study used another organism, and not in the table's order.

Column: main.nxml--Gene
Caption: major methylated candidates and 5 major unmethylated candidates for further analysis (Fig. 2 and **Table 2**)  Candidate CpG sites of hyper/hypo-methylation in malignant pheochromocytoma and paragangliomaProduct size (bp)–PHF15ACSBG1CAMKK1APC2GP1BB;SEPT5KCNAB2MAST1
Genes (6): CAMKK1, JADE2, MAST1, ACSBG1, KCNAB2, APC2
